Paper: PMC10543096
Gene lists read by software from the paper's tables and supplementary files (Rummagene). Names were converted to human gene symbols, whatever the organism studied; row order is not kept.

Column: fbioe-11-1239026.nxml--Local_input_molecule
Caption: and optogenetic activation. Recent studies on living cell-based local input generators are summarized in **Table 3**  Summary of living cell sender-based local signal generators for cellular signaling studiesIL-2TNFTNFαBMP4TGF-β1IL-6SHH
Genes (5): IL6 SHH IL2 BMP4 TNF
